Paper: PMC8507324
Source: Rummagene, which extracts columns of genes from supplementary tables. Genes are given as human symbols even where the study used another organism, and not in the table's order.

Column: Table_6.xlsx-Sheet1-GeneSymbol
Caption: obtained, among which 34 were upregulated and 58 were downregulated ( Figure 2A ; **Supplementary Table S6**)  Click here for additional data file
Genes (89): TG, CAV3, INAVA, SLC45A3, H3C12, COL13A1, HDC, SFRP5, CACNG6, FGD5, LILRA5, CCNA1, RAB26, STOX1, PTGDR2, CLEC2A, H4C4, PER1, TNFRSF21, CNTNAP3B, ADGRG3, PPP4R4, FRZB, HRH4, RCOR2, MS4A6E, TRIM4, KCNT1, FAM47E, CDHR3, VTN, ADGRB2, ADAMTS2, MT1E, DCANP1, SYT2, LMOD1, LIM2, RHEX, RNF182, MYOM2, GTSE1, SAMD7, SLC7A8, DRC1, SLC7A3, ENPP2, GAPDHS, PLVAP, CPA3, KRT1, TRIM49D2, CNTNAP2, MS4A3, NTRK1, ALOX15, SPATA9, RUNX2, GATA2, GCSAML, NT5M, S100A12, AKAP12, CHD5, OLFML1, CACNB3, NKX2-3, MEIS3, F2RL2, PACSIN1, CNTNAP3, SPP1, ENPP3, S100A9, ELAPOR1, ADAM7, TRIM51, NID1, FRMD4A, H2AC20, PER3, GRHL1, PALM, DMRTC1, CLEC4C, SCGB3A2, ERFE, SLIT2, C1QTNF9B

Column: Table_9.xlsx-Sheet1-Supplementary_Table9_tumor-related_genes_in_ceRNA_networks
Caption: and 19 mRNAs that are tumor-related genes were included in the ceRNA networks ( **Supplementary Table S9**)  Click here for additional data file
Genes (19): S100A9, ENPP2, HDC, PTGDR2, ALOX15, AKAP12, ADGRG3, H4C4, PLVAP, GATA2, KRT1, SLC45A3, FRZB, TNFRSF21, SFRP5, LILRA5, CPA3, PALM, NTRK1
